Gene lists read by software from the paper's tables and supplementary files (Rummagene). Names were converted to human gene symbols, whatever the organism studied; row order is not kept.

Genes (297): BMF, TGFB1, IL6, CUL4B, SOX4, SLC19A2, BLOC1S3, GRAPL, DDIT4, AMOTL1, SSBP3, TBC1D4, MAP3K5, MPZL2, BLOC1S2, PYGB, GPRC5A, TSPAN15, SELENON, PNRC1, TRIM32, RAB31, VEGFA, IFFO2, RPS3A, TNFSF12, MGARP, RNF152, HERC4, ST6GAL2, KLHL4, VASN, TRERF1, MDFI, OSBPL8, UBL3, CAVIN2, TBC1D16, SH2D4A, SPHK1, TRIB2, PRSS35, RAC2, PTX3, CCN2, AOX1, H2AC13, LPAR1, BAG3, ARSJ, KCTD11, CORO2B, GABARAPL1, FAM111B, HIVEP2, H2BC5, GRB2, ABL1, VSIR, TSPAN2, SMOX, LMCD1, SLC25A32, AP1S3, NRP2, F2RL1, PGM2L1, RND3, NR2F2, KDM6B, SULF1, IL11, SNAPC1, SMAD7, CTNNB1, ANXA3, TM4SF1, TM9SF4, CCDC112, PTGS2, HDGFL3, TNFSF18, PDGFB, NAA30, INHBA, VMA12, TBC1D8, EBPL, H4C13, SEMA3A, NUF2, SAP30, CPA4, KRT18, ANGPTL4, MEOX2, ARHGAP18, PARP4, FURIN, TNC, TRIM34, CDKN1A, PRXL2B, CDKN2B, FRMD6, SLC35A1, EFNB1, NUAK1, GLRX, MTUS1, LIPG, NTN4, RNF144B, GRB10, CLDN1, CCDC137, PCDH9, RERG, TFPI, ESM1, FOXS1, PIM1, DNAJC3, JUNB, TMEM233, LIF, CITED2, TARS3, AREG, IKZF2, PDPN, TRIM22, PDLIM4, CCDC190, THBS1, KLF2, BCL2L1, PLAAT3, SIRPA, BMPR2, H3C3, WNT5B, MED29, HMMR, VPS36, HECW2, SPOCD1, MAPRE2, MMP2, CRYZ, MRGPRF, TUFT1, HEY1, AMIGO2, ADORA2B, PTGER4, GDF15, KDR, SEMA7A, HPCAL1, GPRC5B, CLDN14, ORMDL3, USP18, SPSB1, FMNL3, NKX3-1, DACT1, GADD45B, PRKAB2, KLF7, LYPD1, SLC2A12, CSRNP1, TRMT11, DAPK3, RHOB, KIT, ARHGAP29, LAYN, MEST, THBD, IFIT3, LURAP1L, H1-0, LPCAT4, NDST1, WNT2B, PRRX2, PKP1, SLIT2, ADAMTS4, RHOU, VDR, USP46, NOX4, NUMBL, TRIM62, OSGIN2, FOSL1, FHOD1, TFB1M, PLEKHA2, SAMD9, NCEH1, SP110, NEDD9, IFI16, KCNK2, CDC42EP1, HPF1, CKLF-CMTM1, TGFBR3, RFLNB, TBX3, PPP1R18, BIRC3, MAF, F2R, NOL4L, SACS, IGF2BP2, GBP3, FSTL3, CXCL8, RAB30, MYLK2, MRPL1, TNFAIP6, IER3, RNASE1, FHL3, BCL9L, ATP8B1, SOX9, H4C3, INSC, PLPPR2, RFX2, THOC6, PMEPA1, ADAM19, LAPTM5, DDI2, IL1R1, GDF6, DPYD, JUP, CBFB, KRT80, MLXIP, IGFBP5, SERPINB2, MAOA, SIK1, UBTD1, ARHGEF40, RGS4, TRNP1, CAV1, STX11, GRAP, CDCA7L, IDH1, FOSB, MINDY2, FANCL, DCBLD2, BHLHE40, C1orf115, FBLN5, NFE2L3, KLHL23, MYO10, DUSP3, TMEM268, DLC1, SNAI1, HEYL, FNIP2, WDR45B, PPP1R3B, PREPL, PDGFA, CTDSPL, B3GALT2, VCAM1, CAPZA1, BCAT1, STK24, DUSP5, NOC3L, DENND11, MEX3B, FOXP4, FBLIM1, RUNX1
Column: 42003_2026_11283_MOESM3_ESM.xlsx-HMEC-1_-_Flow_vs_Static-Unnamed_1

Genes (530): ARHGAP25, HES1, PLK2, CITED4, PDGFB, TRIM22, DUSP5, PTGIS, IFFO2, NR2F2, PDGFD, PGF, SFRP1, KCTD20, TNFSF10, AOX1, NIPSNAP1, SCARF1, ID1, VDR, WDFY1, TOP2A, CAVIN3, ABCC1, FLVCR2, OMD, STK38L, ANGPT2, EPHB2, FBLIM1, FSTL3, SLC1A5, PARD6A, ENKUR, SLC46A3, UNC5B, ECI2, APOD, CD55, TGFB1, JADE2, CRYAB, PEX11B, ANGPTL4, MAP3K5, TGM2, KRT80, CBR3, F11R, SLC25A30, AVPI1, TMEM35A, ALDH3A2, IL11, CLEC3B, RNF121, ADGRG6, MINDY1, RTP4, KLHL4, LXN, C11orf68, ATOH8, ARG2, KDR, CTHRC1, ADAMTS15, RHOB, RASL11A, LIMS3, IRF9, NCOA7, SNX25, SHISA3, SH2D2A, CCDC85B, CD44, GDF5, MYLK2, GATA2, TMEM204, MARCHF3, IKZF2, PKP2, FLT1, CLDN14, SMIM10, CTNNAL1, TUFT1, PODXL, ZSCAN16, PLAU, SULT1A3, PPM1H, FAM24B, PARP14, RGS4, PPL, GNA14, VWA5A, LAMP3, FAM107A, PRRX1, NSMF, ACKR4, MYLIP, TSPAN1, MILR1, FURIN, MMP2, TNFSF18, LY96, PRSS35, GPRC5A, DEPP1, HSPE1-MOB4, INHBA, FBLN5, GALNT10, H2AC25, USP46, PYGB, TMEM171, EVI2B, RAB38, SMAD7, HMGB2, SERPINE1, COL1A2, TRIM34, CASP1, PLAAT4, FNBP1, C5, ANKRD1, VCAM1, DLC1, SCD, SIK1, DSE, HAS3, TIMP4, RBM43, MDFI, EDN1, RUNDC3B, TP53INP1, FABP3, APOL6, LPIN2, VSIR, PARP9, MAP3K1, IRF7, HDGFL3, JAK2, RARG, ABCA1, CDKN2AIP, IL6R, MYC, CHST7, ACER2, CALD1, FAM111B, AMIGO2, TNS1, SLC2A12, CPA4, RFLNB, MX1, F3, CREBRF, RALGPS2, COL4A1, VASN, STAMBPL1, FRMD6, MICAL2, SKIL, LMCD1, HBEGF, DCBLD2, DVL1, ITGA6, TARS3, TXNRD1, ID2, AGFG2, SLC44A1, SOX4, HMMR, CUL4B, NFE2L3, MTUS1, LIMS1, SEMA7A, CXCL8, PCDH1, RNF152, KLHL24, DTX3L, METTL27, DUSP7, PALLD, NCK2, ANKRD33B, TP53, TCAF2, NOP16, KRT17, MEX3B, SFR1, CCNG2, GGT5, GCHFR, ROR1, SREBF1, SSX2IP, SRPX2, THAP8, CYTH1, WBP2, IER3, BIRC3, PPP1R18, HAS2, SLC17A5, ADAM19, CXCL6, SECTM1, MID1, SIX1, MPP1, ADAMTS1, FHL3, PLS1, OSR1, PDE4B, FZD8, TTC29, PNP, PRSS3, DDIT4, ARHGAP31, NMI, NUDT7, TM4SF1, LGR4, TMEM140, ZNF395, GLUD1, ANXA3, RAB3D, RIGI, SSTR1, CDH2, SULT1A4, GJA1, LAMC2, FAM107B, NOX4, SPSB1, PXDC1, DNER, LY6K, TMEM51, ESM1, APOL3, YPEL3, GMPR, PNRC1, TAGLN, TNFAIP6, PARP4, ARHGAP18, C11orf24, ABCB1, SEC22B, FRY, NEDD4L, SGK1, DDX60, ANKRD22, PTGER4, GPRC5B, CDC42EP4, LURAP1, CDKN2B, AHNAK2, MRPL34, THEM6, NOCT, NANOS1, ARID5B, MXD4, PGM2L1, GREM1, GRB10, TMEM42, SAMD9, ENDOD1, JAG1, RAB31, NDST1, ICAM1, HIF3A, NR5A2, ACSS2, IL6, RNF144B, FZD4, PALM, STAT1, TOX, SLC45A1, KLHL23, RFX2, RMND5A, VEGFA, NEDD9, RALA, NDFIP2, UBXN2B, HERC6, PMEPA1, CASP6, C8orf33, ELOVL6, H2AC17, PLAAT3, DMBT1, HHEX, MMP14, IFNGR1, SYT11, LIPG, PLEK2, TXNIP, APCDD1L, TGFBR3, IGF2BP1, RUNX1, CYGB, WWTR1, SCG5, UGDH, OAS1, VEGFC, GPR68, PIGV, GPR37, SNAI1, MBP, PDGFC, MYO1D, IER2, FAM20C, LPIN1, SLC9A1, STC1, MBNL2, SH3D19, SMIM29, NRARP, GADD45B, FOXG1, CLDN7, CAV1, F2RL1, GDF15, ADORA2B, POLR1G, MAPRE2, FAM111A, CSRNP1, AP1S3, CHST11, CDCP1, DENND11, TM7SF2, BTG2, TMEM156, SNAI2, CARD19, CAMK2D, SIRPA, RPL17-C18orf32, ABCG1, YIPF5, KLF15, DHRS3, C1orf115, FAM167A, BGN, EVI2A, CARHSP1, CLEC14A, STK24, UGCG, CFH, NNMT, CXCL12, CDK6, AR, DAPK3, CARD16, SMAD3, PALMD, GRAP, RAC2, LPCAT4, ABI3, PHLDA1, GALNT15, MGARP, PKP1, SNCG, TRIB1, CFAP45, CSF3, PLEKHA2, IDH1, RPS6KA2, OAS2, BPGM, BIN1, SLC19A2, APOBEC3B, ERRFI1, SLC50A1, PTGS2, WDR45B, BMP4, CREB3L1, FZD2, LAPTM5, PFN2, FAP, SCAMP2, IRF2, UCK2, C5orf46, EPSTI1, WNT5B, BHLHE40, ANKRD50, CITED2, SLC71A1, UBE2L6, TSPAN2, PDLIM4, H1-3, H1-4, KLF10, MPZL2, KLF7, PRKAR2B, ITGAV, STAT2, IL18, C18orf32, CCND1, SAMD9L, SCG2, LRRC8D, SLC16A12, ALDH3B1, KCTD12, TRNP1, SYNJ1, TIPE3, CYP1B1, WNT2B, CLEC2B, JUNB, LBH, NDC1, KRT18, CDCA7L, TDG, ACTC1, JUP, STMN3, LMOD1, MEDAG, ADRB2, TNFRSF19, CAVIN2, FOSL1, TNFRSF1B, CALHM2, PDE5A, STMN1, B2M, HERC5, TSLP, ITGA5, AMOTL1, CYBRD1, MFAP2, TIMM8B, MAOA, TRIM21, SLC16A4, SPACDR, RIN1, SULT1E1, NUAK1, ZNF888, DIXDC1, CACNG6, PIK3R3, IFIH1, PDGFA, OSBPL8, CLDN1, PITX3, FOXD1, TGFBI, ITGB4, SERPINE2, IGFBP1, SQSTM1, NTN4, FOXS1, SPTLC3, TBC1D8, NABP2, THBS1
Column: 42003_2026_11283_MOESM3_ESM.xlsx-hCMEC-D3_-_Flow_vs_Static-Unnamed_1

Genes (2207): FUCA1, ACTBL2, PHKA1, RGL1, HAUS3, CHCHD7, KLF5, SNRNP27, MRGPRF, CRADD, C6orf132, FAS, CTSF, CYFIP2, SOCS2, CDCP1, ACTG2, PSG1, OSBPL1A, PHF10, RAB30, AP1AR, MGMT, OMD, PAK1, MMUT, NMRAL1, MYPN, CCSER2, ANK3, SOX9, TIPE3, SCD, ERP29, PDGFB, FBN2, NUDT11, NT5DC2, TRAM2, TMSB15B, ARL8B, KDM1B, FMN1, CHN1, DTX3L, C5orf46, NHERF1, REEP3, ETV4, SERPINE2, TXNRD3, LXN, CDH13, F8A3, CNTNAP3, HLA-E, COL12A1, PINK1, S1PR1, HOXB5, ITPK1, TNS2, TRIM38, PPP1R15A, ACER2, TEK, GPR162, ANKRD22, CMPK2, CUTC, PM20D2, AGMO, C1orf21, FNDC10, ANTXR1, SLC1A5, PRSS12, ANKH, SOX17, ZNF503, ALCAM, PRKCE, GCHFR, CABLES1, FAM171A2, ARHGEF3, CUL4B, HYAL3, LIMS2, DUSP8, NUDT16, MYL9, NALCN, APOBEC3F, SHROOM3, TIPARP, MACROH2A2, CRABP2, FLRT2, CXCL8, ZFP36L2, EGFLAM, DOLPP1, ADPRHL1, PAPPA, PTS, SLC46A3, USP4, ISL2, CISD3, TUSC3, FOSL2, FRMD4B, HOXB4, SDC2, NAA50, SIK1, SULT1A1, SERPINB9, TARS3, H2AC13, GLUD1, HSF2BP, ITGB1BP1, STRADB, PPP1R14A, SERINC2, RPGR, FBXW9, EPS8, HRCT1, PPID, STARD13, UST, TUFM, PECR, APOBEC3B, ENPP1, RAB38, FAM171A1, NDUFS2, CCDC50, HDLBP, COQ8A, BTBD10, LIN7B, ZNF718, SMPD2, EPHB4, SFN, COL4A6, HLA-C, NDUFC1, NECAB2, DKK3, TMTC1, MVP, NQO1, TMEM156, TMEM158, CTPS2, TLR3, GSTA4, LMBRD1, GGT1, GAREM1, AIG1, DDX60, GK5, CRMP1, SMC1A, ARHGEF5, NAALADL1, MTMR11, CD276, TCIM, GIT1, PODXL, DSP, CYP27C1, ADM2, LDLRAD3, HIP1, NHERF2, RPS4Y1, PREX2, IFIH1, MTA1, PARP14, AHR, PSMB9, CST6, PTPRJ, NAMPT, DIPK2A, CLDN1, MEST, MMP16, F2RL2, H2BC11, ALPK1, MIPEP, KLF4, UBE2L6, MED24, TOLLIP, TIE1, COL6A2, EMP3, HECW2, CEP15, HES4, IFITM1, ZNF804A, PSME1, WIPF1, SH2D2A, SLC35E4, IL11, ANGEL2, MOCOS, CDIP1, H2BC5, SPIN1, BICRAL, FHOD3, NPY4R2, EFNB1, TIGD2, CEBPD, LMBR1, AGFG2, LETM2, PLEKHA5, APOL1, NUDT12, WARS1, BDNF, ENTREP1, CC2D2A, MMP1, KDR, PRKAR2B, BCKDHB, RSU1, ERMP1, CNTNAP3B, EVL, G6PD, AMIGO2, OAS1, MRPS31, ZNF700, TMEM215, FBXO25, MICA, NBR1, PODXL2, GOLGA7, PARP9, VAMP8, NRIP3, CTIF, SLFN13, RP9, PSME2, RASGRF2, PIR, FAM43A, ST6GAL1, KHK, METRN, TTC29, NDRG4, WNT5B, EFNB2, UCP2, PHKA2, RIN2, FKRP, HMGA1, IGFBP6, BHLHE40, ERAP1, PRUNE2, CELF2, SIX4, EDN1, ALDOC, NR3C2, RNF138, HSPA4L, FOXO4, CXCL12, MGP, C20orf96, SLC25A35, ZC4H2, ABL2, OXCT2, PLGRKT, PHGDH, SLC7A5, NOS3, SERPINB1, ETV1, IFIT3, NAA30, EHHADH, SLC6A8, TOMM40, GKAP1, OLFML2B, OSBP2, ODC1, CREB5, LAT2, CYB5A, ZFTA, ISG20, ERI2, FMNL1, HLA-B, CDK17, CASP6, CUL7, MCC, ATP5MJ, LY6K, SLC7A2, HSPE1-MOB4, UBXN2B, PLCD3, FOXG1, PIAS3, FHL3, GALNT6, YPEL3, GLIPR1, SYNJ1, ITGA1, TM4SF18, RNF150, IFITM3, CPQ, PPP3CA, CDKN1B, METTL27, MITF, CCDC88A, APRT, TRAF3IP2, HERC5, H1-3, ABCG2, MAP3K5, BID, MICAL2, MEX3B, SH2D4A, MBOAT2, DYRK2, PLCL2, ZNF658, CLEC2B, TWIST1, RWDD2B, ARSD, RND3, CNR1, NSG1, RNLS, DYSF, PTGDS, ASB1, RNF144B, NLRC5, TNFRSF10A, RPL22L1, MFNG, MIF, TANC2, TMEM154, F8A1, TMEM35A, FSCN1, CNN1, PMS2, PGM1, PDPN, ARGLU1, GREM1, PRKAR1B, PAQR5, GMFG, RUNX1T1, TNS1, MAP2K3, CD109, HTR7, SLC16A12, TNFRSF21, PIK3IP1, IL33R, ID2, PPM1H, CFB, EIF1AX, SUSD5, CFH, KIAA1755, ANKRD36C, UBE2S, SLC16A3, ETAA1, INAFM2, SLC41A2, PGM2L1, RPL17-C18orf32, GRB10, BAG2, MAPK11, MFAP2, AEN, SUCLG1, RNF168, PEX2, SLC11A2, PTPRB, SLC45A1, C1R, LRRC8A, SDHAF3, TCAIM, ACAD11, PPP1R35, ADAMTS15, C12orf75, TUBA4A, TOX, PLPP4, JUN, C11orf52, BEX4, PNRC1, GRAMD1C, TMEM171, SLCO2A1, SLC44A1, GSTM1, MX2, TRAPPC11, SEC14L2, SMAD7, CXCL1, PPP6C, MRC2, UBAC2, HAPLN1, CCN2, CINP, SLIT2, HOXA5, EGR1, ADAMTSL3, CAPN11, NRK, ZXDB, ZG16B, CPNE3, FEZ2, CCL5, RCAN1, OAS2, SEPTIN6, DMBT1, S100A3, CRISPLD2, RGPD6, OCIAD2, APOBEC3G, GNPNAT1, KCNK6, TRIM22, DAW1, LRRC32, CMBL, SLC43A3, TRAM1, SCN1B, LRRN3, PPP2R5B, MB21D2, HRH1, NDN, DMTN, MYO5C, PHTF1, CEP192, SOX18, EEFSEC, KCTD15, KLF2, PCDH18, GEMIN8, RNF148, POLE4, ATP6V1B2, DDX60L, SETD3, SREBF1, PCDHGA11, PHC2, EGFL7, STAT2, KRT17, SMAP2, LAP3, RECK, FECH, CXCL3, FOXS1, HBEGF, RHOJ, SAMD9, PLAC9, RGS7, PCSK9, KCNK2, TMEM50B, NFATC1, ARL8A, LRP1, GAMT, PPP2R5C, GDF5, FAM20C, SELENBP1, ESF1, NSUN5, EPSTI1, PLAG1, KIF16B, SORBS1, SFRP1, TJP1, FERMT1, LIPA, TXNDC16, CGAS, RNF130, TTC8, ECHDC3, NREP, KCNIP4, PYGL, CENPO, ATP6V1D, CRYZ, FRMD3, HSD17B10, FAM229B, PSG4, TNC, SPRY2, AOX1, BTBD3, NEURL1B, HPF1, JADE1, PLVAP, KRT14, TARS2, SHE, PRPS2, OAF, PLPP2, STBD1, SPAAR, H4C3, ESR2, RAB11FIP5, KCNAB1, CXCL6, SLC26A6, DNER, ALPK2, MBTPS1, PCDHGA10, IFNGR1, MARCHF6, PCDH9, SETD6, FAM114A1, LINGO1, RTKN2, CASP1, UHMK1, OSGIN2, TPK1, TIFA, POMZP3, MANEA, TMEM240, C1orf198, HOXA10, EPS8L2, P4HA2, SERTAD3, BSCL2, PRDM5, NCOA2, HS6ST1, NEFH, ADGRG6, FLT1, EPHA5, CCDC85C, AKR1B1, MPZL3, GPX7, TLR4, UAP1L1, METRNL, SOD2, PARP11, CPNE1, SEPTIN5, TEX2, OSBPL10, SNCG, FAM107A, H2AX, FNBP1, CA5B, MAPRE3, MFSD6, F2RL1, MMP2, LBH, THAP6, TMEM220, SPTLC3, TMEM100, DIP2C, JAGN1, HOXA1, UHRF2, IER5L, KIT, SLAMF9, IFI27, FNIP2, TAP2, IL32, SYNPO, RTP4, P4HA3, KAZN, HLA-F, MAOA, APOM, TMEM144, INPP5D, MAPK13, TSPYL5, TLR1, NR1D1, MATN3, GRIN2D, DHRS3, KCTD16, CAPZA2, PRKACB, ETFRF1, SLC43A2, MCL1, SLC16A6, BHLHA15, POPDC1, RBBP7, KHDRBS3, CPNE7, SLX1A, OXA1L, DDR2, CCDC8, CFAP45, DSE, LPXN, RNASE1, ZFYVE21, PNPLA4, SURF1, EEF1AKMT1, QPCT, RICTOR, FGD4, LUZP1, RGS9, GCLM, TMBIM4, SMAD6, XKRX, GIPC2, CD68, CLIC3, TMEM97, IVNS1ABP, HELZ2, GPD2, KCNJ2, NUP107, TEAD4, PLA2G4A, PDE4D, LRG1, SCNN1A, CITED2, ARHGEF35, TSPAN1, EMB, TRIM62, PRPF38B, RASAL3, NXPH4, ANTXR2, LIAT1, COL5A1, LENG1, ENTPD7, PYCARD, CTSS, KLF15, SPINDOC, PLPP7, C5orf15, GNAI1, CYTH3, SULF1, ICAM1, TBL1XR1, PEX7, BTBD6, PLAAT3, NAGK, BMP4, TSC22D1, PLA1A, IL7R, GAL, SULT1E1, TBX1, C2CD2, FPR3, IRF2, ARL17B, AMTN, AS3MT, SCARB1, JAM3, KCNMA1, RGPD5, H2AC20, NFKB2, TRAF1, ADGRL1, FUNDC1, ARHGAP31, C1QTNF1, FGD5, AIF1L, IL17RA, TMEM129, GCNT1, IL15RA, CERS4, REXO5, TSPAN15, HTATIP2, MYZAP, CASP8, HECA, LRP3, IL31RA, SLC7A11, MAT2B, YEATS4, MLF1, ACSL3, XAF1, ADAM12, CDC42EP5, ABLIM3, PRNP, CCDC68, ZSCAN16, GBP1, C1QTNF5, FZD8, STAM, DMD, B3GALT2, HABP4, PLS1, MICALL1, FAM13A, IQCB1, LCA5, TBC1D20, HOXA2, EIF4EBP3, GFPT2, CDK2AP2, AKR1E2, ATG4C, MVB12B, IRX3, RBP7, DBNDD2, COQ3, IFIT1, CCIN, JUP, BBS12, NT5DC1, ST6GAL2, KCMF1, BBS10, AKAP7, TIGD1, CHAC1, FRRS1, IGF2BP3, CDR2L, TNFRSF19, RCCD1, POLR1G, IFI6, F3, B3GALT4, LAPTM5, SERTAD2, C1S, C1QL4, ABCA5, ARMCX2, MAN2B2, KLHL5, FIG4, APOD, HLA-A, ADAMTS4, NOL8, NOX4, NPR2, PTX3, PLCB4, MINDY1, DPYSL4, ITM2C, SGCE, ADAM9, CCHCR1, CETN2, CKB, ZNF485, SLC17A9, ISG15, CCDC18, SFR1, EXOC3L2, AADAT, CTC1, LYPD1, RALGDS, NXPE3, LRRC17, ECHDC1, TOP1MT, BATF3, IKZF2, PRMT9, CARD11, USF1, IFIT5, WDR81, CCDC25, ABCA1, HDGFL3, ADAP1, PCBP4, DAPK1, FAHD1, CLTA, CDKN2C, ZHX2, ARHGAP4, OASL, RGCC, ZNF730, FAM111B, ALPL, SMARCD3, ANGPTL4, HK2, LSM6, HVCN1, ELOVL6, PRKCZ, HOXC8, RSAD2, CA2, STAT6, IFI35, POLI, B3GALNT1, ARG2, MTMR7, JAZF1, HMGCS1, HIF3A, ID3, HOXB7, LEO1, SMIM10, LYPLA1, DDIT4, PACSIN3, BCAM, SNAI1, SPOCK1, CENPA, LAPTM4B, NPTN, STC1, TGM2, NOG, PTRHD1, MARCHF3, SNRPN, APOC3, SH3RF2, SLX1B, TNFAIP1, TFAP2C, MARCHF4, ZFHX4, OMA1, CKLF, IRS2, PRKAB2, HAPLN3, CCNE2, ASMTL, PDE3A, CROT, G0S2, EVI2A, PERP, PROC, CDH4, HOXB3, IL1RAP, ICA1, DNASE1L1, TGFBI, RHOBTB3, MT1M, LMO7, TFPI2, RMDN2, MAP7D3, CXCL10, TMEM135, FLVCR2, HOXA3, STMN3, ANAPC4, SMC6, ABHD8, PSMB8, MYBL2, MPZL2, UBA7, CUEDC1, HCAR1, RALB, GTPBP6, IGFBP5, SPR, PREX1, YRDC, GLB1L, HOPX, SLC25A6, ZNF296, PLEKHA7, SIX1, PNMA8A, RASSF8, LIF, CADPS2, DECR1, SLC20A1, CABCOCO1, SLC5A3, BCAP31, TNFSF11, ATOSB, NGF, SLC6A15, CHKA, RAB42, NKIRAS1, DNM1, SNTA1, PPM1K, OLFML2A, NEMP2, GSDME, SYT1, BDH2, CHRNB1, NSMF, LY75, PDGFD, LPIN1, VSIR, LYSMD2, PTPRS, LYAR, RCAN2, RIBC2, TMEM45A, VWA5A, CSF3, KAT2B, STYK1, HAS2, DDX3Y, SPOCD1, CMKLR2, MXI1, NEGR1, DYNC2H1, LSM2, MGST1, MCM5, FOXF1, GDF15, NRP1, LRRC1, RFFL, MAPK8IP1, TTC9C, SWAP70, PID1, RGS5, ZDHHC4, MALL, DHRS2, YBEY, STS, CXCR4, RPL39L, PLSCR4, LDHB, ECM1, GPX3, PVR, CRLF1, ADA, DPM3, NHSL3, ANKRD18A, INA, APOL2, CCND3, RABGAP1, NRP2, KLF12, MBP, ARHGAP25, TPCN1, UNG, AQP3, RRP7A, NTSR1, NIPAL3, MYLK, EMP1, FIS1, IGFBP1, LRIG1, STK40, GLIS1, LURAP1L, COPG2, POPDC3, APOE, TMEM265, CRYBG1, DNAJC1, KLHL13, DUSP14, KLHL26, PDGFRL, XRN1, HEBP2, PIK3R4, FKBP1B, HOXD9, BRI3, COMP, JRK, CYP1B1, BMP6, DDX52, PPP1R13L, CDKN1A, SLC17A5, TRIM61, ARHGAP29, ADGRF5, H2AC25, STN1, CDKN2A, SLC4A7, MEPCE, SSX2IP, MSMO1, BST2, CCNJL, FAM78A, DNAJC6, ANPEP, TUSC1, HOXD8, IGSF23, SIRT5, NF2, MDFI, MARK3, CYP2U1, PIK3R3, RTL10, LIMS4, MTMR14, PTER, ITGBL1, CLEC11A, TGFB1, AMN1, EVA1C, GLRB, PDCD4, ZBTB16, ETV5, CCDC85A, RHBDL2, NMI, EDA2R, FBXO33, FCHO1, CMTM3, SULT1B1, PPP1R3C, TMEM121, CHCHD10, DCLK1, PCGF2, CCNA1, VEGFC, HSPB2, UCHL1, SCARF2, H2BC14, USE1, VARS2, ACVR1, FRY, ACTRT3, DENND4C, GOSR2, IL6R, APOC1, PAWR, GDAP1, PARP3, TGFA, IFI44, SP4, TMEM200B, ANKRD36, ALOX5AP, PLCE1, AXIN2, INF2, PITPNC1, SLC18A3, CDH5, CREG1, RAB3IL1, SLC16A4, TMEM175, SRPK1, INHBA, C1RL, TSLP, TAPBP, LRBA, STX3, CRIP1, PFKFB3, EIF1AY, FERMT3, KDM5C, FADS2, SORT1, FOXO3, F2R, CTSL, NEDD9, SPTLC2, IRAK3, SLC2A1, PSMB10, ABCC1, EXOSC4, LARP6, TEX261, IFI44L, CHML, ALDH1A3, PKIA, ADRB1, NAB1, GLYCTK, TIAM1, COPB1, PRRX1, ACVR1B, THOC3, CD58, STAMBPL1, LNX2, GLIPR2, GRB7, FLT4, CLEC3B, WDR19, NDC1, ALDH3A2, CEBPB, CLDN11, MVD, ZNF90, TRPV2, NECTIN3, TLCD1, NUDT14, CREB3, JARID2, PTGFRN, NFXL1, RGS20, MPHOSPH10, OLAH, MAPDA, IFIT2, PKP1, KBTBD3, CCDC71L, LIPG, CLEC14A, PNKD, CTNNB1, CDC42BPB, SLC2A12, KLF7, RHOF, SPDL1, SIM2, MAP1LC3A, SEZ6L2, SMIM3, PAPSS2, RASGRF1, TXNRD1, EREG, TTC3, PABIR3, GSPT2, BAG5, GLI2, HMGN4, TFB1M, PCMTD2, TTC39C, AASDH, PLSCR1, EFNB3, MEIS2, ENOX1, DPYD, TMEM65, HOXA7, NT5M, PABIR2, GCNT2, NEK4, NLRP1, TMEM200A, LIN7A, TM4SF1, CLMB, MXD4, GADD45B, TTC32, QNG1, RBM43, FBXL7, OGA, GBP3, MSMP, STEAP1, MT1G, CPA3, CYGB, ACKR4, CDA, BMPER, FKBP5, GRK3, CEP295, FAM241A, CSF1, ZNF395, VPS25, SMAD1, FCRLB, RCOR1, SDC4, NCS1, COX7A1, MTHFD2, SPOCK2, KIF18A, COXFA4L3, ITGA4, ZFPM2, CMTM8, RASA4B, SLFN11, SLC7A6, CRIP2, MAPRE2, MARVELD2, ITGB3, CLASP1, C9orf40, MELTF, ZNF415, SHISA3, TGFBR3, PROSER2, STXBP5, CD40, ATL1, KIFC3, CALU, PALD1, EML4, MILR1, HERC6, NAB2, FMO3, APLP1, LMOD1, HBP1, FBXL17, KCNT2, TCN2, TYMP, DHCR7, YTHDF3, NR2F1, C1GALT1, SMURF2, GRAP, PCDH1, GPX8, TFF3, BNC1, NDFIP2, NPDC1, HES1, DUSP5, DKK1, MEF2C, PDK4, CASP4, PPDPF, CTSV, HOXA11, NPPB, PRRX2, GBA1, RNF213, HSD17B14, ZNF618, CEND1, SYAP1, PPP1R13B, ABHD17C, PLPBP, FBXL4, GPR39, LATS2, DPP4, PPIL3, KDELR3, ZFP69B, WNT2B, TOMM34, RNASE4, LAMB3, DEPP1, RPS6KA3, RNF115, SERP2, IHO1, HDAC5, BNC2, STPG1, NTN4, PIGX, DHRS1, HOXD4, CFAP97, LRATD2, HDIP1, ATF5, SIPA1L2, SAMTOR, DSCC1, KLHL4, HIP1R, PSTPIP2, RPP25, CERK, ZNF608, VCAM1, NOP9, GMDS, RALA, SACK1D, CYRIA, B3GNT9, CIMAP1B, SECTM1, IL18, GRAMD2B, MANSC1, MAGEH1, CLIP4, NOC3L, ACSS2, TNFSF18, MTUS1, LDAF1, DMRTA1, IRF9, TAGLN, TNNT1, SLC39A4, LFNG, ZXDC, BIN1, SIVA1, CHST3, CLDN14, STXBP2, MED11, SYNGR3, BLVRB, PLK2, HPS3, RBMS1, LDOC1, CCNK, TCTN2, MMAB, MN1, MED29, C18orf54, ROBO1, LIMS3, DUSP23, TMEM54, HFE, PTPRM, DDB2, PLPP3, MEOX2, KDM6A, DLGAP1, YEATS2, HEY1, TMEM140, AGA, ALG6, THBS3, LONRF1, NKIRAS2, C17orf58, DAB2, SDK1, CXCL2, MNS1, CARHSP1, NNMT, PRKCA, ATP6V1A, CRYAB, ZNF703, TDG, DNAJA4, FASN, SLC38A5, JAG2, TMEM106B, SH2D3C, TRAM1L1, PIANP, ADAMTSL5, PTPN3, MAGEF1, FOXO1, ZDHHC18, JCAD, ABCG1, SERPINE1, CREBRF, SCARF1, MAP3K2, GK, WDR35, DUSP6, GEM, FABP5, TNIP1, NID2, DLC1, TEDC1, RHOU, ARL4C, CTF1, TOX2, MATN2, NRCAM, DHX32, FOXL1, FNDC3B, MYLK2, GFRA1, CBLB, ARSL, ERG, CXCL11, CERS6, ARHGDIG, APOBEC3C, ERLIN2, ANGPTL2, NUDCD1, NRIP1, PLTP, FAH, BIRC3, TAP1, UBTD1, TRIP6, MECOM, NGRN, MLLT11, H2BC12, TNFSF4, PRKACA, SLC49A3, RARRES1, FABP3, GCOM1, ACADSB, TRAPPC9, CD200, TMEM233, MLIP, SLC25A25, MTMR1, RARA, CDH24, LGALS3BP, FAT1, CD44, GAR1, SNCA, C8orf88, BGN, STEAP1B, APOBEC3D, CHST7, PTGER4, CCNG2, H2AC11, TCF7L1, KANK3, SAPCD2, HINT3, TLN2, COL8A1, PTGIS, SLC1A4, APOL3, BRSK1, BLVRA, ACVRL1, TBC1D8, EEIG1, RGS17, QSOX2, NFKBIB, SIRPA, HMGN3, KCTD3, WNK4, JDP2, SERPINA5, KRT18, SHFL, MED28, PARP1, ERFE, RAPGEF1, SPRY1, EXOC3L1, SLC29A1, NSRP1, GLUL, EID3, SHISA2, EPB41L4B, ME3, CPA4, LTBP1, PHF19, THSD1, BEX1, TSC22D2, AGTRAP, CLSTN3, RASIP1, NFKBIZ, COPZ2, EFNA5, ORAI3, MAP2, TSC22D3, TIMP2, CREB3L1, ACKR1, ZNF229, PKHD1L1, ELAPOR2, COL1A1, SPARC, DPYSL3, CHST14, PALMD, TSPAN18, DZIP1, DHX58, SEMA6C, PCDH10, IFI27L2, SLC22A23, SCD5, ENG, MFSD1, NAAA, ACAA2, DNAJC15, POSTN, SLC9A7, DDIT3, FCN3, AP1G2, RAB3IP, GNA14, NUDT7, EVA1A, RPL9, PSAT1, ERF, LOX, TOR3A, VCAN, TPST2, PRSS3, LAMP3, KRT19, GHDC, MDK, PTPRG, NME4, COL1A2, SDSL, CDK14, GMPR, PDE4B, PXDC1, BMERB1, ITGA10, CCND1, LIFR, RBL2, NBN, GOT2, GLTP, BCL6B, PLD6, PNP, B3GNT8, PLAAT4, FARP1, CKLF-CMTM1, SH3TC1, PGPEP1, MAMDC2, CAP2, PKP2, MCM2, TRPM2, HLA-DPA1, PLXNA1, WIPI2, CTHRC1, SLC29A3, CYTH1, PLAUR, SSTR1, RBMXL1, HOXC9, CCL28, DOCK11, MYEOV, ATP5ME, ROBO4, C5, FTO, HIBADH, LYN, C1GALT1C1, HOXD3, PMP22, CAVIN2, MGARP, C9orf85, RIGI, IL1A, CHSY1, SULT1A2, FAM174B, TBX3, PPL, TBX2, NOVA2, MT1A, CADM3, PTP4A1, IPO4, MAMLD1, GPAT2, AK1, CHPT1, PGF, ABI3, CENPU, CCDC112, PIP4K2A, TSPAN2, KCTD14, PLOD2, HTR1B, MCTP1, CDCA4, WLS, COL13A1, PLEKHF1, TAMALIN, GNG2, CACNA2D4, SERPINB2, PLXNA4, BBX, TDRD7, GBGT1, ADGRL2, PAX8, HOXD1, HOXB6, ABCD3, SERPIND1, LY6E, ITGB4, NUDT4, KLF10, RASA2, LRP11, PXK, AKT3, TMEM59L, RTN1, AGMAT, KLHL24, PI16, LIMS1, NR5A2, LPCAT3, SPRY4, EXOC3, SAMHD1, SLC19A2, GBX2, MCM7, BUB1B, B4GALT6, NAGS, DCBLD2, P2RY2, COA8, NAV3, IDH2, DSEL, C1orf54, VLDLR, SPESP1, RPS6KA2, PRAG1, HYOU1, NPY4R, IGFBP3, SULT1A3, ATF4, CCDC14, MRPL30, CCNE1, PPP1R26, SAMD9L, SKIC3, PTHLH, SV2A, SH3BGRL2, MYRIP, MZT2B, TERT, MAFG, KLC1, TMEM217, FDXR, UNC5B, TUBB2A, KCNN4, DTL, PMEPA1, TRPC1, SPPL2A, HACD4, ADM, ZDHHC2, FBN1, CXCL5, TMEM62, MAF, FBXL16, TNS3, DUSP4, PSCA, SMPD4, ZNF362, EXT1, PTPRN2, TCP11L2, HAS1, PELO, DAPK3, STAP2, PACS2, CLDN7, HMCES, EEF1A2, BOD1, GBP4, AASS, ECI2, THBS1, MCCC1, EMP2, FGG, IRF7, INSYN2B, FEZ1, CTSO, EIF3J, CDCA7L, SYBU, TNFAIP2, NUDT17, RRAS2, ZNF185, KIRREL3, ARRB1, MEDAG, CORO2B, COMMD10, RBM24, F11R, GULP1, ULBP3, TPBG, TMEM92, CAPZA1, GCN1, ADGRA2, ZNF239, DENND5B, ANO4, PEG10, APOL6, NOMO2, C11orf24, FANCI, ROR1, RGMB, GLCCI1, H4C13, DDA1, TMEM106C, TRNAU1AP, ERRFI1, IRX2, ABCB1, RAB3A, HMGA2, RASL11A, KIF13B, FANCE, FBXL5, VSTM2L, PAQR7, NICOL1, PHLDA1, DHRS9, LAMC2, UGCG, ANKRD1, H2BC9, TACSTD2, RNF5, PACS1, GSN, FBXO30, DOK1, ERAP2, EVI2B, CD70, PDGFC, HYAL2, SEMA7A, TSPYL2, PRR16, BDH1, HOXA9, TRPS1, GCA, MID1IP1, PGM2, TBC1D12, PDSS2, PIK3CA, TXNIP, TNFSF9, HCN2, RASA4, MMD, SRPX, MLLT3, CCDC80, KATNAL1, CCDC32, TCF15, PDE5A, SGK1, STON1, MX1, VTA1, LPCAT2, FZD6, ENC1, RAB20, TSKU, CD302, RUNDC3B, PLPPR2, SCG2, RNASEH1, INSIG1, ITGA2, SQOR, TUBA8, RAB3B, GPATCH11, ARRDC3, SERPINA1, RAB27A, GIPC3, PCDHGA12, SLC18B1, GTPBP2, TIMP3, TRAF3, LZTS3, IFFO2, NOTCH4, CPNE8, MRPS6, TRMT61A, NRARP, KRT80, TMEM88, RCAN3, FGF2, SCN8A, DIPK1B, SGO2, C3, GOLPH3L, PTPRF, FARS2, NEBL, HOXD10, HLA-DPB1, OAS3, TMPO, TNIK, ME1, PELI1, TENM3, ACSL5, ZYG11A, DUSP7, DYRK4, STC2, PPP4R1, PCID2, SAMD14, ADGRL4, MAPKAPK3, WASF3, TLE4, ALDH6A1, PHLDA3, MRPL34, WDTC1, CALD1, CD82, OSBPL9, PRKCD, PTGS1, ANGPT2, BMPR2, SPACDR, SLC25A28, FNDC4, MCM3AP, ADAMTS7, SLC2A3, ARL9, COL5A2, HOXA4, DEPDC7, FSTL3, DNMT3A, MR1, SLC25A40, S1PR3, SAA1, ETS1, NUAK1, TXLNG, TRIB2, PTGES, INTS1, SPECC1, CARD16, GDF6, LAYN, PRKD1, ZBED2, NINJ1, SRGN, SIRT2, KCTD9, TIMP4, AKT1, NIBAN1, GALNT15, PSG5, H2BC12L, PARP10, RGS14, SERPINA3, PIK3CB, P3H3, CITED4, TMEM123, ARHGAP6, KLF9, GBP2, CDC42EP1, C1QTNF2, ZNF256, GLRX, TMEM204, ACTN1, MCM3, G2E3, MFSD2B, BMP1, CERCAM, CA12, EPHB2, SLC44A2, TFAP2A, MCM4, NDUFAF1, TNFSF10, TMEM192, PARD6A, STAT1, UGP2, TMT1A, SFXN2, TENT5A, SEL1L3, ESAM, MPP1, SESN2, FAT4, MYCT1, CDH18, ALDH1A1, ACTC1, GPR150, CHSY3, ARFIP1, TMEM187, ABCC4, ESX1, ANXA1, MIOS, H6PD, GGT5, IRF6, TSHZ3, CNOT6L, CABP4, MGST2, ITM2A, RERG, UNC93B1, HEBP1, OSCP1, SEC22B, FUT1, RBP4, TUBB3, FAM24B, CACNG6, OSR2, GSTM3, SULT1A4, ATOSA, GYPC, RCN3, ALDH3B1, GFPT1, HSD11B1, CACNA2D1, GALNT10, PALM3, RNF121, PAX9, THBD, GOLGA2, GALNT7
Column: 42003_2026_11283_MOESM3_ESM.xlsx-Static-_HMEC-1_vs_hCMEC-D3-Unnamed_1

Paper: PMC13731646 (part 1 of 2)
